Paper: PMC6123572
Source: Rummagene, which extracts columns of genes from supplementary tables. Genes are given as human symbols even where the study used another organism, and not in the table's order.

Column: fnmol-11-00294.nxml--Human_Gene_s
Caption: ****  Zebrafish models of epilepsy and intellectual disability-associated genesCHD7PK1PSMD12RHEBSCN1ASTXBP1STX1BTRAPPC6B
Genes (7): CHD7 PSMD12 RHEB SCN1A STX1B STXBP1 TRAPPC6B
